Paper: PMC6829486
Gene lists read by software from the paper's tables and supplementary files (Rummagene). Names were converted to human gene symbols, whatever the organism studied; row order is not kept.

Column: cells-08-01213.nxml--Ligand_Receptor
Caption: pathways of T cells through direct cell-cell contact have generally failed to find success (**Table 3**)  Current progress in co-signaling pathways targeted in clinical trials against SLECD80 and CD86CD28ICOSLVISTACD40CD40LCD22BDCA2
Genes (6): CD28, CD40, ICOS, SLAMF6, TNFRSF4, TNFRSF9

Column: cells-08-01213.nxml--Target
Genes (7): CD22, CD28, CD40, CD40LG, CLEC4C, ICOSLG, VSIR
